Paper: PMC328454
Gene lists read by software from the paper's tables and supplementary files (Rummagene). Names were converted to human gene symbols, whatever the organism studied; row order is not kept.

Column: gb-2003-4-10-r65.nxml--Disease
Caption: mapped but as yet uncloned retinal disease loci. Of the 2,358 human ortholog ESTs, 6**4**  Candidate ocular disease genes identified in three mouse retina/eye cDNA librariesAAARMD1AXPC1BBS5BCDCACDCOD2, XLPCDCORD1CORD7CORD8CORD9CYMDEVR3LCA3LCA5MCDR1MRSTOPA2PRDRCD1RNANCRP17RP22RP24RP25RP26RP28RP29STGD4USH1A, USH1USH1EUSH1GUSH2BUSH2CVRNIWFS2WGN1, ERVR
Genes (21): CNOT9, GUCY2D, USH1G, LCA5, CA4, PROM1, CAPN5, SPATA7, RIMS1, CISD2, ADGRV1, EYS, HMCN1, BBS5, ADAM9, FLVCR1, CYP4V2, CERKL, FAM161A, ATOH7, TEAD1
